Paper: PMC10240198
Gene lists read by software from the paper's tables and supplementary files (Rummagene). Names were converted to human gene symbols, whatever the organism studied; row order is not kept.

Column: EMBR-24-e55439-s005.pdf-11-Unnamed_0; EMBR-24-e55439.pdf-11-Unnamed_0
Caption: PDF+  Click here for additional data file
Genes (5): HDAC2, GAPDH, KRT5, CANX, RICTOR

Column: EMBR-24-e55439-s005.pdf-15-Unnamed_4; EMBR-24-e55439.pdf-15-Unnamed_4
Caption: PDF+  Click here for additional data file
Genes (5): KRT5, DSG1, IVL, KRT14, SPINK5

Column: EMBR-24-e55439-s005.pdf-29-Gene_name; EMBR-24-e55439-s009.pdf-1-Gene_name
Caption: PDF+  Click here for additional data file
Genes (11): KRT5, KRT1, KRT10, IVL, DSG1, BNC1, GAPDH, SPINK5, TGM1, FLG, KRT14
